Paper: PMC9483895 (part 5 of 8)
Source: Rummagene, which extracts columns of genes from supplementary tables. Genes are given as human symbols even where the study used another organism, and not in the table's order.

Column: 438_2022_1954_MOESM8_ESM.xlsx-Sheet3-58_OS_genes_linked_with_both_LTR7_and_LTR5_Hs_loci
Caption: Supplementary Table S4 (XLSX 289 KB)
Genes (58): ACO1 ADCYAP1 AMOT ATL2 AUTS2 BARD1 BPNT2 C1GALT1 CDH2 DDX6 DRD5 EEA1 EFNA5 FAM20A FBL FGF10 FGF13 FLRT2 GAD2 GALC GGT1 HEY2 HGSNAT HPGD HS6ST1 HTR2C IRX1 JAK1 KIF20B KIF26B KLF7 MIS18BP1 NDUFAF7 NOVA1 NR2F1 NR2F2 NUAK1 PDGFC PHKB PIK3C3 PLOD2 PPARGC1A PSMC4 PTPRD RAPGEF2 RBFOX1 SEMA5A SENP2 SFMBT2 SORBS2 SPTLC2 TBL1XR1 THBS2 TMEFF2 TYRP1 UQCRFS1 YTHDC1 ZIC3

Column: 438_2022_1954_MOESM8_ESM.xlsx-Synapses1-Synaptic_transmission_protein-protein_interactions_at_synapses; 438_2022_1954_MOESM6_ESM.xlsx-Tables_GES-Synaptic_transmission_protein-protein_interactions_at_synapses
Caption: Supplementary Table S4 (XLSX 289 KB)
Genes (19): CACNA2D2 CACNA2D3 CHRNA6 DLGAP1 GAD2 GNG10 GRIA3 GRIA4 GRIK3 LRRTM3 NAT2 NLGN4Y NRG1 PRKAB2 PTPRD SHANK2 SLITRK2 SYT7 TUBA3C

Column: 438_2022_1954_MOESM8_ESM.xlsx-Synapses1-Transmission_across_synapses_protein-protein_interactions_at_synapses_87_genes_1; 438_2022_1954_MOESM6_ESM.xlsx-Tables_GES-Transmission_across_synapses_protein-protein_interactions_at_synapses_87_genes_1
Caption: Supplementary Table S4 (XLSX 289 KB)
Genes (96): ACHE ADCY1 ADCY2 ADCY8 APBA1 ARHGEF7 BCHE CACNA1B CACNA2D2 CACNA2D3 CACNB2 CACNG3 CAMK2D CASK CHRNA6 DLG2 DLGAP1 DLGAP2 ERBB4 GABBR2 GABRB2 GABRB3 GABRG2 GABRG3 GAD2 GNB4 GNG10 GRIA1 GRIA2 GRIA3 GRIA4 GRIK1 GRIK2 GRIK3 GRIN2A GRIN2B GRIN3A GRIP1 GRM1 HPF1 IL1RAPL1 KCNJ2 KCNJ3 KCNJ4 KCNJ6 KPNA2 LIN7A LIN7C LRFN2 LRRTM1 LRRTM2 LRRTM3 LRRTM4 MAOA NAAA NAT2 NBEA NLGN1 NLGN4X NLGN4Y NRG1 NRXN1 NTRK3 PDK1 PDLIM5 PODN PPFIA1 PPFIA2 PRKAB2 PRKAR2A PRKCB PRKX PTPRD RIMS1 SHANK2 SIPA1L1 SLC22A1 SLC22A2 SLC38A1 SLC38A2 SLC6A11 SLITRK1 SLITRK2 SLITRK4 SLITRK5 SLITRK6 SYN3 SYT1 SYT10 SYT7 TSPAN7 TUBA3C TUBB2A TUBB2B TUBB4A UNC13B

Column: 438_2022_1954_MOESM8_ESM.xlsx-Synapses1-10_LTR7_and_LTR5_Hs_linked_genes; 438_2022_1954_MOESM6_ESM.xlsx-Tables_GES-10_LTR7_and_LTR5_Hs_linked_genes
Caption: Supplementary Table S4 (XLSX 289 KB)
Genes (10): CACNA2D3 GAD2 GRIA3 GRIK3 LRRTM3 NAT2 NLGN4Y PTPRD SLITRK2 TUBA3C

Column: 438_2022_1954_MOESM8_ESM.xlsx-Synapses1-Gene
Caption: Supplementary Table S4 (XLSX 289 KB)
Genes (86): ACHE ACTL6A AMZ2 ANK2 ANKRD10 APBB1IP ATF7IP ATF7IP2 ATP10A ATP10B BACH1 BCHE BDNF CACNA1B CACNA2D3 CAMK2D CASK CCDC90B CCNG1 CHAC2 CPS1 CSNK1E CTNNA1 EFR3A EMP1 ENTREP1 ERBB4 FADD GABBR2 GABRB3 GLUD2 GNB4 GRIA3 GRIK1 GRIK3 GRIP1 HELB IL1RAPL1 IP6K2 ITGA6 KCNJ2 KPNA2 LIN7A LIN7C LRRTM4 MAOA MFAP3L MUC3A MXRA5 NAAA NAT1 NAT2 NAV3 NBEA NLGN4X NR4A2 OGFRL1 PAWR PDK1 PDLIM5 PKP2 PPFIA1 PRKAR2A PRKCB PRKX PSD3 PTPRD RAB32 SCP2 SIPA1L1 SLC38A1 SLC38A2 SLITRK2 SLITRK4 SLITRK5 SLITRK6 SOX9 SYT1 TBC1D2 TDRP TUBB2A TUBB2B TUBB4A UNC13B UNC5CL ZC3H12A

Column: 438_2022_1954_MOESM8_ESM.xlsx-Synapses1-Gene_1
Caption: Supplementary Table S4 (XLSX 289 KB)
Genes (40): ATF7IP ATP10A BDNF CACNA2D3 CASK CCDC90B CSNK1E CTNNA1 GABRB3 GLUD2 GRIA3 GRIK3 GRIP1 HELB IL1RAPL1 LIN7C LRRTM4 MAOA MFAP3L MXRA5 NAT1 NAT2 NAV3 NBEA NLGN4X NR4A2 OGFRL1 PAWR PRKX PTPRD RAB32 SCP2 SIPA1L1 SLC38A1 SLITRK4 SLITRK5 SLITRK6 SUCLG1 SYT1 ZC3H12A

Column: 438_2022_1954_MOESM8_ESM.xlsx-Synapses1-Gene_2
Caption: Supplementary Table S4 (XLSX 289 KB)
Genes (72): ACHE ACTL6A AMZ2 ANK2 ANKRD10 APBB1IP ATF7IP ATF7IP2 ATP10A ATP10B BACH1 BCHE CACNA1B CACNA2D3 CAMK2D CCNG1 CHAC2 CPS1 EFR3A EMP1 ENTREP1 ERBB4 FADD GABBR2 GABRB3 GLUD2 GNB4 GRIA3 GRIK1 GRIK3 IL1RAPL1 IP6K2 ITGA6 KCNJ2 KPNA2 LIN7A LRRTM4 MAOA MFAP3L MUC3A MXRA5 NAAA NAT2 NLGN4X NR4A2 OGFRL1 PDK1 PDLIM5 PKP2 PPFIA1 PRKAR2A PRKCB PRKX PSD3 PTPRD SCP2 SIPA1L1 SLC38A1 SLC38A2 SLITRK2 SLITRK4 SLITRK5 SLITRK6 SOX9 TBC1D2 TDRP TUBB2A TUBB2B TUBB4A UNC13B UNC5CL ZC3H12A

Column: 438_2022_1954_MOESM8_ESM.xlsx-Synapses1-Gene_3
Caption: Supplementary Table S4 (XLSX 289 KB)
Genes (44): ACHE BCHE CACNA1B CACNA2D3 CAMK2D CASK ERBB4 GABBR2 GABRB3 GNB4 GRIA3 GRIK1 GRIK3 GRIP1 IL1RAPL1 KCNJ2 KPNA2 LIN7A LIN7C LRRTM4 MAOA NAAA NAT2 NBEA NLGN4X PDK1 PDLIM5 PPFIA1 PRKAR2A PRKCB PRKX PTPRD SIPA1L1 SLC38A1 SLC38A2 SLITRK2 SLITRK4 SLITRK5 SLITRK6 SYT1 TUBB2A TUBB2B TUBB4A UNC13B

Column: 438_2022_1954_MOESM8_ESM.xlsx-Synapses1-Gene_4
Caption: Supplementary Table S4 (XLSX 289 KB)
Genes (12): CACNA2D2 CACNA2D3 CHRNA6 DLGAP1 GRIA3 GRIK3 NAT2 PRKAB2 PTPRD SHANK2 SLITRK2 SYT7

Column: 438_2022_1954_MOESM8_ESM.xlsx-Synapses1-Gene_5
Caption: Supplementary Table S4 (XLSX 289 KB)
Genes (50): ACHE BCHE CACNA1B CACNA2D2 CACNA2D3 CAMK2D CASK CHRNA6 DLGAP1 ERBB4 GABBR2 GABRB3 GNB4 GRIA3 GRIK1 GRIK3 GRIP1 IL1RAPL1 KCNJ2 KPNA2 LIN7A LIN7C LRRTM4 MAOA NAAA NAT2 NBEA NLGN4X PDK1 PDLIM5 PPFIA1 PRKAB2 PRKAR2A PRKCB PRKX PTPRD SHANK2 SIPA1L1 SLC38A1 SLC38A2 SLITRK2 SLITRK4 SLITRK5 SLITRK6 SYT1 SYT7 TUBB2A TUBB2B TUBB4A UNC13B

Column: 438_2022_1954_MOESM8_ESM.xlsx-Synapses1-Gene_6
Caption: Supplementary Table S4 (XLSX 289 KB)
Genes (6): CACNA2D3 GRIA3 GRIK3 NAT2 PTPRD SLITRK2

Column: 438_2022_1954_MOESM8_ESM.xlsx-Synapses2-Gene
Caption: Supplementary Table S4 (XLSX 289 KB)
Genes (15): BDNF CASK CCDC90B CSNK1E CTNNA1 GRIP1 HELB LIN7C NAT1 NAV3 NBEA PAWR RAB32 SUCLG1 SYT1

Column: 438_2022_1954_MOESM8_ESM.xlsx-Synapses2-Gene_1
Caption: Supplementary Table S4 (XLSX 289 KB)
Genes (25): ATF7IP ATP10A CACNA2D3 GABRB3 GLUD2 GRIA3 GRIK3 IL1RAPL1 LRRTM4 MAOA MFAP3L MXRA5 NAT2 NLGN4X NR4A2 OGFRL1 PRKX PTPRD SCP2 SIPA1L1 SLC38A1 SLITRK4 SLITRK5 SLITRK6 ZC3H12A

Column: 438_2022_1954_MOESM8_ESM.xlsx-Synapses2-Gene_2
Caption: Supplementary Table S4 (XLSX 289 KB)
Genes (47): ACHE ACTL6A AMZ2 ANK2 ANKRD10 APBB1IP ATF7IP2 ATP10B BACH1 BCHE CACNA1B CAMK2D CCNG1 CHAC2 CPS1 EFR3A EMP1 ENTREP1 ERBB4 FADD GABBR2 GNB4 GRIK1 IP6K2 ITGA6 KCNJ2 KPNA2 LIN7A MUC3A NAAA PDK1 PDLIM5 PKP2 PPFIA1 PRKAR2A PRKCB PSD3 SLC38A2 SLITRK2 SOX9 TBC1D2 TDRP TUBB2A TUBB2B TUBB4A UNC13B UNC5CL

Column: 438_2022_1954_MOESM8_ESM.xlsx-Synapses3-GREAT_version_4_0_4
Caption: Supplementary Table S4 (XLSX 289 KB)
Genes (144): ACHE ACTL6A ADCY1 ADCY2 ADCY8 AMZ2 ANK2 ANKRD10 APBA1 APBB1IP ARHGEF7 ATF7IP ATF7IP2 ATOSB ATP10A ATP10B ATP2B2 BACH1 BCHE CACNA1B CACNA2D3 CACNB2 CACNG3 CAMK2D CCNG1 CDY2B CHAC2 CLDN17 CPS1 CYLC2 DLGAP2 DYRK1A EFR3A EHMT1 EMP1 ENTREP1 ERBB4 FADD FSHR GABBR2 GABRB2 GABRB3 GABRG2 GABRG3 GAD2 GALNT13 GASK1B GLUD2 GNB4 GPC5 GRIA2 GRIA3 GRIK1 GRIK3 GRIN2A GRIN2B GRIN3A HPF1 HPGDS IGFBP1 IL1RAPL1 IP6K2 ITGA6 KCNJ2 KCNJ3 KCNJ6 KPNA2 LARGE1 LIN7A LRFN2 LRRTM1 LRRTM3 LRRTM4 LRTM1 MAGEB2 MAGEB5 MAGEC2 MAOA METTL25 MFAP3L MUC3A MXRA5 MYF5 NAAA NAALADL2 NAT2 NLGN1 NLGN4X NLGN4Y NR4A2 NRXN1 NSUN6 OCA2 OGFRL1 OTC PCNX1 PDK1 PDLIM5 PKP2 PODN PPEF2 PPFIA1 PPFIA2 PPP1R2C PRKAR2A PRKCB PRKX PSD3 PTPRD REG3G RIMS1 SCAF11 SCP2 SIPA1L1 SLC22A1 SLC22A2 SLC22A3 SLC38A1 SLC38A2 SLC6A11 SLITRK1 SLITRK2 SLITRK4 SLITRK5 SLITRK6 SOX9 SPATA16 SYN3 SYT10 TBC1D2 TDRP TENT4A TSPAN7 TUBA3C TUBB2A TUBB2B TUBB4A TYRP1 UNC13B UNC5CL VCX3A VCY1B ZBBX ZC3H12A

Column: 438_2022_1954_MOESM8_ESM.xlsx-Synapses3-GREAT_version_4_0_4_3
Caption: Supplementary Table S4 (XLSX 289 KB)
Genes (29): AGBL1 BDNF CASK CCDC90B CSNK1E CTNNA1 DLG2 DMAC1 GCFC2 GRIA1 GRIK2 GRIP1 GRM1 HACE1 HAPSTR1 HELB KCNJ4 LIN7C LRRTM2 NAT1 NAV3 NBEA NMUR2 NTRK3 PAWR RAB32 RFC3 SUCLG1 SYT1

Column: 438_2022_1954_MOESM8_ESM.xlsx-Synapses3-46_genes
Caption: Supplementary Table S4 (XLSX 289 KB)
Genes (46): ADCY2 ATF7IP ATP10A CACNA2D3 CDY2B GABRB3 GLUD2 GPC5 GRIA3 GRIK3 GRIN2A GRIN2B HPF1 IL1RAPL1 KCNJ3 LRRTM1 LRRTM4 LRTM1 MAGEB2 MAGEB5 MAGEC2 MAOA MFAP3L MXRA5 NAT2 NLGN4X NLGN4Y NR4A2 OGFRL1 PCNX1 PODN PPP1R2C PRKX PTPRD RIMS1 SCAF11 SCP2 SIPA1L1 SLC38A1 SLITRK1 SLITRK4 SLITRK5 SLITRK6 TENT4A TYRP1 ZC3H12A

Column: 438_2022_1954_MOESM8_ESM.xlsx-Synapses3-GREAT_version_4_0_4_4
Caption: Supplementary Table S4 (XLSX 289 KB)
Genes (98): ACHE ACTL6A ADCY1 ADCY8 AMZ2 ANK2 ANKRD10 APBA1 APBB1IP ARHGEF7 ATF7IP2 ATOSB ATP10B ATP2B2 BACH1 BCHE CACNA1B CACNB2 CACNG3 CAMK2D CCNG1 CHAC2 CLDN17 CPS1 CYLC2 DLGAP2 DYRK1A EFR3A EHMT1 EMP1 ENTREP1 ERBB4 FADD FSHR GABBR2 GABRB2 GABRG2 GABRG3 GAD2 GALNT13 GASK1B GNB4 GRIA2 GRIK1 GRIN3A HPGDS IGFBP1 IP6K2 ITGA6 KCNJ2 KCNJ6 KPNA2 LARGE1 LIN7A LRFN2 LRRTM3 METTL25 MUC3A MYF5 NAAA NAALADL2 NLGN1 NRXN1 NSUN6 OCA2 OTC PDK1 PDLIM5 PKP2 PPEF2 PPFIA1 PPFIA2 PRKAR2A PRKCB PSD3 REG3G SLC22A1 SLC22A2 SLC22A3 SLC38A2 SLC6A11 SLITRK2 SOX9 SPATA16 SYN3 SYT10 TBC1D2 TDRP TSPAN7 TUBA3C TUBB2A TUBB2B TUBB4A UNC13B UNC5CL VCX3A VCY1B ZBBX

Column: 438_2022_1954_MOESM8_ESM.xlsx-ltr7-Gene
Caption: Supplementary Table S4 (XLSX 289 KB)
Genes (653): A2ML1 A4GALT AADAT AAK1 ABHD12B ACAA1 ACAD9 ACO1 ACTA1 ACTL6A ACTRT1 ADAMTS15 ADAMTS16 ADAMTS17 ADAMTS2 ADD2 ADGRA3 ADGRL2 ADRA2C AFF2 AFF3 AGA AGTPBP1 AGTR1 AKAP10 AKAP7 AKIRIN2 ALDH3B2 ALG1L2 AMOT ANK2 ANKRD28 ANTXR2 ANXA1 AP1S2 AP3B2 API5 APOBEC3F APOBEC3G APOBEC3H APP ARFGAP3 ARFGEF1 ARHGEF26 ARL4A ARRB1 ARRDC3 ART5 ARV1 ATF7IP ATF7IP2 ATG10 ATOH1 ATP10A ATP10B ATP1B1 ATP5PF ATXN3 ATXN7L3B AUTS2 AVL9 BACE2 BARD1 BASP1 BBX BCAR3 BCAT1 BCHE BCKDHB BCL11A BCL11B BCL7C BHLHE22 BICD1 BMPR1A BPNT2 BTBD3 BTG3 BTLA C1GALT1 C2CD4B CAAP1 CABLES1 CACNA2D3 CAMK1G CBLB CBR4 CBX7 CCDC71L CCDC90B CCDC91 CCL26 CCN2 CCNG1 CCNY CCS CCSAP CCZ1B CD200 CD47 CD72 CD81 CDA CDC42SE2 CDH11 CDH18 CDH2 CDH5 CDH7 CDH9 CDR2 CENPC CHAC2 CHD1 CHP1 CHRNA10 CHST2 CHST9 CLEC6A CLINT1 CNGA3 CNNM1 CNOT6 CNOT6L CNST CNTN4 COBL COL28A1 COL5A2 COLGALT1 COQ2 COXFA4 CPEB1 CPM CPSF6 CRIM1 CRYBA4 CSMD3 CSNK1E CTAGE6 CTH CTNND2 CTSF CTSO CUL1 CXADR CYB5A CYB5R1 CYBRD1 CYP1B1 CYRIA DAP DAPK1 DAZL DCAF12L1 DCK DDX18 DDX53 DENND1B DHCR24 DHX15 DIAPH2 DKK2 DMAP1 DMD DNAH14 DNAJB5 DNAJC15 DPH6 DPP10 DPPA4 DSCAM DSEL DUSP10 DUSP19 EDEM1 EDN1 EFEMP1 EFNA5 EFR3A EIF3E EIF3H EIF4EBP1 EMC2 EMP1 ENPP1 ENSA EOMES EPHA5 ERGIC1 ETV6 EXOSC6 EZR F11R F13A1 F3 FAAH2 FAM107A FAM174A FAM174B FAM209B FAM20A FAM76B FANCL FAR1 FAR2 FBL FBN2 FBXO33 FERMT2 FGF10 FGF12 FGF13 FHIT FLRT2 FLVCR1 FNBP1L FRG2C FSIP2 FSTL5 FTHL17 GABBR2 GABRB3 GAL GALC GALNT2 GALNT7 GAPVD1 GAS1 GBE1 GCNT2 GFPT2 GHITM GJB5 GLI3 GLIS3 GLUD2 GNB4 GOLGA4 GOLPH3L GOT2 GPR68 GPRC5B GRB14 GRIA3 GRID2 GRIK1 GRIK3 GRM4 GRM7 GRPR GULP1 GYPC H3-5 HAS2 HDAC2 HECTD2 HECW1 HELB HEMK2 HENMT1 HGSNAT HHIPL2 HIP1 HNMT HPGD HS3ST1 HTR7 ID2 ID4 IDH1 IDS IFIT2 IFITM3 IGSF11 IL1RAPL1 IL34 IMMP2L ING3 INO80 INPP5D IP6K2 IPO5 IPO8 IRAK1BP1 IRX1 ITFG1 ITGA6 ITGB5 ITLN2 JRKL KBTBD2 KCNAB1 KCND2 KCNK1 KCNK12 KCNK5 KCNT2 KCTD3 KCTD6 KDM4E KHDRBS3 KIF16B KIF20B KIF26B KLF8 KLHL14 KLHL4 KYNU LAIR1 LBX1 LCORL LMCD1 LMNB1 LONRF1 LPIN1 LRFN5 LRIG3 LRP8 LRRCC1 LRRFIP2 LRRN3 LRRTM4 LSAMP LUZP2 MAD2L1 MAF MAFB MAN1A1 MAOA MAP1LC3C MAP2 MAP3K4 MAP3K7 MAPKAP1 MARCHF11 MB21D2 MBD2 MCEE MDGA2 MED10 MED4 MEI4 MEIS1 MEIS2 MERTK METTL8 METTL9 MEX3C MFAP3L MGAT4C MLN MMAA MME MN1 MON2 MPHOSPH10 MSH6 MSL2 MT1H MTMR8 MTRR MXRA5 MYC MYO10 MYO3A MYRIP NAMPT NANOS1 NAP1L3 NAT2 NBAS NBEA NCKAP1 NCOR2 NEBL NETO2 NFKBIA NFU1 NKX6-1 NLGN4X NMUR1 NNT NONO NOVA1 NPIPB3 NR2F1 NR2F2 NR4A2 NTRK2 NUCLEOLIN NUDT12 NUDT15 NUF2 NUP155 NUP35 NUP50 OGFRL1 OIP5 OLFM3 OLFML3 OMA1 OPN4 OR52A1 PABPC5 PAK1IP1 PALLD PAPPA PAPSS1 PBX1 PBX3 PCCB PCDH11X PCDH11Y PCDH15 PCDH17 PCDH19 PCDH20 PCDH7 PCDH9 PCGF5 PDE10A PDGFC PDHB PDK1 PDLIM1 PELI1 PEX1 PHACTR1 PHAX PHF3 PINK1 PKD2 PLA2G4A PLAAT1 PLAC8 PLCL1 PLCL2 PLOD2 PLS3 PLSCR4 PLXDC2 PLXNA2 PPARGC1A PPP1R3B PPP2R2D PPP2R3B PPP6R3 PRCP PRIMA1 PRKAR2A PRKCB PRKCQ PRKX PRLR PROK2 PRTG PSMA6 PSMC4 PTGFRN PTPRD PTPRT PYDC2 PYGL QDPR RAB38 RABEP1 RALYL RAP1GDS1 RAP2A RAPGEF2 RAPGEF6 RBFOX1 REV1 RGMB RGS17 RGS2 RHOU RIMKLB RIMS2 RIOK2 RIPK2 RIT2 RNASE1 RND3 RNF125 RNF144A RNF144B RNF213 RORB RPIA RPL22L1 RPL39L RRAGB RSPH3 RTP1 RUNX1T1 SASH1 SATB2 SAYSD1 SCCPDH SCD SCG2 SCP2 SEL1L SEMA3A SEMA3E SEMA5A SEMA6A SERINC5 SERPINB8 SESN3 SFPQ SHOX SIPA1L1 SIPA1L2 SLC16A1 SLC27A6 SLC2A1 SLC35D4 SLC38A1 SLC44A1 SLC47A1 SLC4A7 SLC7A11 SLCO4C1 SLIT2 SLITRK4 SLITRK5 SLITRK6 SLX1B SMARCA2 SMARCAD1 SMYD3 SNCAIP SNX16 SNX19 SNX2 SNX9 SORL1 SPAG16 SPCS3 SPON1 SPP1 SPRY2 SPTLC3 SSBP2 ST8SIA2 ST8SIA4 SUCLG1 SULT1A4 SYT14 SYT6 SYTL4 TAFA1 TAFA4 TBC1D2 TBC1D8 TENT5A TFAP2C TFPI TGFA TGFBR3 THBS2 THBS4 THOC2 TLE1 TLE4 TLN2 TMC7 TMEFF2 TMEM131 TMEM135 TMEM183A TMEM200A TMEM61 TMEM87B TMTC1 TNFSF4 TNKS TOM1L1 TRAM1L1 TRH TRIB2 TRIP11 TRPC4 TRPS1 TSLIG3A TSPAN12 TSPAN14 TSPYL5 TTC14 TTLL7 TUBB2A TUBB2B TUT7 TYW1 UBASH3B UBTD1 UFM1 ULK2 UMPS UNC13B UNC5D UNC93B1 UQCRC2 UQCRFS1 USP25 VASH2 VCPKMT VIM VLDLR VPS54 VRK1 VWA3B WDR37 WDR75 WWOX XIAP XPNPEP1 YTHDC1 ZBED1 ZC3H12A ZC3H12B ZC4H2 ZDHHC14 ZIC3 ZMYM1 ZMYM3 ZNF195 ZNF354C ZNF486 ZNF561 ZNF57 ZNF578 ZNF600 ZNF605 ZNF608 ZNF611 ZNF629 ZNF670 ZNF682 ZNF701 ZNF730 ZNF737 ZNF804A ZNF808 ZNF827 ZNF83 ZNF846 ZNF90 ZSWIM5 ZWINT

Column: 438_2022_1954_MOESM8_ESM.xlsx-ltr7-1202_genes_linked_with_at_least_2_LTR7_loci
Caption: Supplementary Table S4 (XLSX 289 KB)
Genes (1192): A2ML1 A4GALT AADAT AAK1 ABCA12 ABCA13 ABCA8 ABCB9 ABCG2 ABHD12B ACAA1 ACAD9 ACO1 ACOX2 ACSM6 ACTA1 ACTL6A ACTRT1 ADAM18 ADAM2 ADAM29 ADAMTS15 ADAMTS16 ADAMTS17 ADAMTS2 ADAMTS5 ADARB2 ADCY2 ADCY8 ADD2 ADGRA3 ADGRB3 ADGRE5 ADGRL1 ADGRL2 ADGRL3 ADGRL4 ADRA2C ADRB3 AFF2 AFF3 AGA AGTPBP1 AGTR1 AGTR2 AJAP1 AKAP10 AKAP7 AKIRIN2 ALDH3B2 ALG10 ALG1L2 AMOT AMY1C ANAPC7 ANK2 ANKRD2 ANKRD28 ANKRD50 ANKRD7 ANO3 ANOS1 ANTXR2 ANXA1 ANXA10 AP1S2 AP3B2 API5 APOBEC3F APOBEC3G APOBEC3H APP ARAP2 ARF6 ARFGAP3 ARFGEF1 ARG1 ARHGEF26 ARL4A ARPP21 ARRB1 ARRDC3 ART1 ART5 ARV1 ASB5 ASGR1 ASGR2 ASMT ATAD3B ATF7IP ATF7IP2 ATG10 ATG16L1 ATOH1 ATOSB ATP10A ATP10B ATP1B1 ATP5PF ATP8B4 ATXN3 ATXN7L3B AUTS2 AVL9 B3GLCT B3GNT7 B4GALNT4 BACE2 BARD1 BASP1 BBX BCAR3 BCAT1 BCHE BCKDHB BCL11A BCL11B BCL7C BHLHE22 BHLHE40 BICD1 BLID BMPR1A BPNT2 BTBD3 BTG3 BTLA C14orf132 C1GALT1 C1orf174 C1orf94 C21orf91 C2CD4B C7orf25 CA10 CAAP1 CABLES1 CACNA2D3 CACNB2 CACNG3 CACUL1 CADM2 CAMK1G CBLB CBR4 CBX7 CCDC141 CCDC170 CCDC71L CCDC80 CCDC90B CCDC91 CCL26 CCN2 CCNG1 CCNY CCR2 CCR3 CCS CCSAP CCZ1B CD180 CD2 CD200 CD200R1L CD2BP2 CD47 CD72 CD81 CDA CDC42EP3 CDC42SE2 CDC7 CDH11 CDH12 CDH18 CDH2 CDH5 CDH7 CDH8 CDH9 CDR2 CDX4 CDY2B CENPC CERS3 CFAP410 CHAC2 CHD1 CHD6 CHIC1 CHP1 CHRM3 CHRNA10 CHST2 CHST9 CLDN1 CLEC18C CLEC6A CLINT1 CLVS2 CNGA3 CNIH3 CNNM1 CNOT11 CNOT2 CNOT6 CNOT6L CNST CNTN3 CNTN4 CNTN6 CNTNAP2 CNTNAP5 COBL COL28A1 COL5A2 COL6A5 COLGALT1 COQ2 COQ7 COX8C COXFA4 CPA6 CPAP CPEB1 CPLANE1 CPM CPO CPQ CPSF6 CPXCR1 CRIM1 CRLF2 CRTAM CRYBA4 CRYGA CSMD1 CSMD3 CSNK1E CSNK1G3 CSNK2A3 CST8 CST9L CSTF2 CT83 CTAGE15 CTAGE6 CTH CTNND2 CTSF CTSO CUL1 CXADR CXCL13 CYB5A CYB5R1 CYBRD1 CYP1B1 CYRIA CYSLTR2 DAB1 DACH2 DAP DAPK1 DAZL DCAF12L1 DCC DCDC2C DCK DCSTAMP DDX18 DDX3Y DDX53 DEFB127 DEFB128 DEFB131A DEFB4A DEFB4B DENND1B DGLUCY DHCR24 DHX15 DHX35 DIAPH2 DIPK2A DIPK2B DISC1 DKK2 DLEC1 DMAP1 DMD DMRTB1 DNAH14 DNAH5 DNAJB5 DNAJC15 DOCK4 DPH6 DPP10 DPPA4 DPT DRD5 DSCAM DSEL DTWD2 DUSP1 DUSP10 DUSP19 DUSP26 DUXB EBF1 EDEM1 EDN1 EFCAB3 EFEMP1 EFNA5 EFR3A EIF3E EIF3H EIF4EBP1 EMC2 EMP1 ENPP1 ENSA EOMES EPHA3 EPHA5 EPM2A ERGIC1 ERGIC2 ERVW-1 ESR1 ETV6 EVA1A EXD1 EXOSC6 EYA1 EYS EZR F11R F13A1 F3 FAAH2 FAM107A FAM110B FAM124B FAM133A FAM135B FAM174A FAM174B FAM209B FAM20A FAM76B FAM86B2 FAM90A1 FAM90A26 FANCL FAR1 FAR2 FAT4 FBL FBN2 FBXO33 FBXO8 FBXW7 FER FERMT2 FGF10 FGF12 FGF13 FGF7 FHIT FIGN FKBP1C FLRT2 FLRT3 FLVCR1 FMO4 FMR1 FNBP1L FOLH1 FRG1 FRG2C FRK FSCB FSD1L FSIP2 FSTL5 FTHL17 FUT3 FUT6 GABBR2 GABRB2 GABRB3 GABRG2 GABRG3 GAL GALC GALNT13 GALNT15 GALNT2 GALNT7 GALNTL6 GAP43 GAPVD1 GAREM1 GAS1 GATB GBE1 GCNT2 GFPT2 GHITM GJB5 GJD4 GJE1 GK GK2 GLI3 GLIS3 GLRX3 GLUD2 GMPS GNB4 GNPNAT1 GOLGA4 GOLIM4 GOLPH3L GOT2 GPAT3 GPC5 GPM6A GPR139 GPR158 GPR68 GPRC5B GRAMD2B GRB14 GRIA3 GRID2 GRIK1 GRIK2 GRIK3 GRIN2A GRIN2B GRM4 GRM7 GRM8 GRPR GSDMC GUCY2C GUCY2F GULP1 GYPC H3-5 H4C16 HACD1 HAND1 HAS2 HDAC2 HECTD2 HECW1 HELB HEMK2 HENMT1 HGSNAT HHIPL2 HIP1 HMX1 HNMT HPF1 HPGD HPGDS HPSE2 HS3ST1 HS3ST2 HS3ST5 HSFY2 HTR1B HTR1E HTR2C HTR7 ICE1 ICOS ID2 ID4 IDH1 IDS IFIT2 IFIT3 IFITM3 IFNE IGFL1 IGFL3 IGFL4 IGSF11 IL1RAPL1 IL34 IL7R IMMP2L IMPG1 ING3 INO80 INPP5D INTU IP6K2 IPO5 IPO8 IRAK1BP1 IRS4 IRX1 ISX ITFG1 ITGA6 ITGB5 ITLN2 IZUMO3 JRKL KBTBD2 KCNA4 KCNAB1 KCND2 KCNE4 KCNJ3 KCNJ4 KCNJ6 KCNK1 KCNK12 KCNK5 KCNMB2 KCNT2 KCTD3 KCTD6 KDM4E KDM5D KHDRBS2 KHDRBS3 KIF16B KIF20B KIF26B KIF2B KLF18 KLF8 KLHL1 KLHL13 KLHL14 KLHL4 KRABD4 KRTAP5-11 KYNU LAIR1 LARGE1 LARP1 LBX1 LCORL LDB2 LHX9 LILRA2 LILRA4 LMCD1 LMNB1 LMO3 LOC102724200 LOC102724428 LOC102724594 LONRF1 LPIN1 LRFN5 LRIG3 LRP1B LRP8 LRRC3B LRRC4C LRRCC1 LRRFIP2 LRRIQ3 LRRN3 LRRTM1 LRRTM4 LRTM1 LSAMP LUZP2 MAD2L1 MAF MAFB MAGEB2 MAGEC2 MAN1A1 MAOA MAP1LC3C MAP2 MAP3K21 MAP3K4 MAP3K7 MAPKAP1 MARCHF11 MARCHF8 MAST4 MB21D2 MBD2 MBL2 MCEE MCPH1 MCTP2 MDGA2 MECOM MED10 MED13 MED4 MEI4 MEIS1 MEIS2 MEPE MERTK METTL15 METTL8 METTL9 MEX3C MFAP3L MGAT4C MIA2 MIS18BP1 MLN MMAA MME MMP12 MMP13 MMP16 MMP17 MMRN1 MMRN2 MN1 MOBP MOGAT1 MON2 MOSPD1 MPHOSPH10 MSC MSH6 MSL2 MT1H MT1X MTAP MTMR8 MTRR MTSS2 MUCL1 MVB12B MXRA5 MYC MYO10 MYO3A MYRFL MYRIP NAA35 NAALADL2 NAF1 NAMPT NANOGP8 NANOS1 NAP1L3 NAT2 NBAS NBEA NBPF6 NCAM2 NCKAP1 NCOR2 NDFIP2 NDST3 NEBL NECTIN3 NEGR1 NETO2 NFKBIA NFU1 NKX6-1 NLGN4X NLGN4Y NLRP5 NMBR NMUR1 NNT NONO NOVA1 NPHP4 NPIPB11 NPIPB13 NPIPB3 NPIPB4 NPIPB5 NPSR1 NPY2R NR0B1 NR2F1 NR2F2 NR4A2 NRF1 NRG3 NRN1 NRSN1 NRXN1 NSUN6 NTRK2 NUCLEOLIN NUDT12 NUDT15 NUF2 NUP155 NUP35 NUP50 NXPH1 OBI1 OCA2 OGFRL1 OIP5 OLFM3 OLFM4 OLFML3 OMA1 ONECUT1 OPN4 OPRM1 OR14C36 OR14J1 OR2J2 OR2M3 OR2M4 OR2M7 OR4C11 OR4C13 OR4C15 OR51V1 OR52A1 OR5H14 OR5H2 OSBPL11 OTOL1 OTOP1 OTOR OXSM P3H2 PABPC3 PABPC4L PABPC5 PACRGL PAK1IP1 PALLD PAPPA PAPSS1 PARD3B PBDC1 PBOV1 PBX1 PBX3 PCCB PCDH10 PCDH11X PCDH11Y PCDH15 PCDH17 PCDH18 PCDH19 PCDH20 PCDH7 PCDH9 PCGF5 PCNX1 PCSK2 PDE10A PDGFC PDHA2 PDHB PDK1 PDLIM1 PELI1 PEX1 PEX5L PHACTR1 PHAX PHF3 PIK3C2G PIK3C3 PINK1 PITPNM2 PKD2 PLA2G2A PLA2G4A PLA2G5 PLAAT1 PLAAT5 PLAC8 PLCL1 PLCL2 PLD5 PLG PLOD2 PLS3 PLSCR2 PLSCR4 PLXDC2 PLXNA2 PM20D1 PODN POLE4 POM121L12 POMK POT1 PPARGC1A PPDPFL PPM1H PPP1R2C PPP1R3B PPP2R2D PPP2R3B PPP6R3 PRAG1 PRB2 PRCP PRDM9 PRIMA1 PRKAR2A PRKCB PRKCQ PRKX PRLR PROK2 PRR20C PRR20E PRRC2C PRTG PSMA6 PSMC4 PTGER3 PTGFRN PTH2R PTPRD PTPRT PYDC2 PYGL PYGO1 QDPR QKI QPCT RAB28 RAB38 RABEP1 RAD51AP2 RAG2 RALYL RAP1GDS1 RAP2A RAP2B RAPGEF2 RAPGEF6 RASA2 RASAL2 RASEF RASGEF1B RBFOX1 RBM19 RBM26 RBM46 RBMY1B REG3G RERGL REV1 RFC3 RFLNA RFX3 RGMA RGMB RGS17 RGS2 RGS7 RHOU RIMKLB RIMS1 RIMS2 RIOK2 RIPK2 RIT2 RNASE1 RNASE3 RND3 RNF112 RNF125 RNF144A RNF144B RNF213 RNF7 ROBO1 RORB RPA4 RPIA RPL10L RPL22L1 RPL39L RPS4Y2 RRAGB RSPH3 RTP1 RUNX1T1 RXFP2 RYBP RYR2 S100G S1PR1 SASH1 SATB2 SAYSD1 SCAF11 SCCPDH SCD SCG2 SCIMP SCIN SCLT1 SCP2 SEC16B SEL1L SEMA3A SEMA3E SEMA5A SEMA6A SEMA6D SERINC5 SERPINB8 SERPINE2 SERPINI2 SERTAD4 SESN3 SFPQ SFSWAP SGO1 SHOX SI SIPA1L1 SIPA1L2 SIT1 SLC16A1 SLC16A7 SLC22A2 SLC22A9 SLC25A52 SLC26A7 SLC26A9 SLC27A6 SLC2A1 SLC35D4 SLC38A1 SLC39A10 SLC44A1 SLC44A3 SLC47A1 SLC4A4 SLC4A7 SLC6A14 SLC7A11 SLC7A14 SLC9A9 SLCO4C1 SLIT2 SLITRK1 SLITRK2 SLITRK4 SLITRK5 SLITRK6 SLX1B SMARCA2 SMARCAD1 SMIM10 SMIM28 SMLR1 SMYD3 SNCAIP SNTG1 SNX16 SNX19 SNX2 SNX9 SORCS1 SORCS3 SORL1 SOX11 SPACA1 SPAG16 SPATA31D1 SPCS3 SPIN1 SPN SPOCK1 SPOCK3 SPON1 SPP1 SPRY2 SPTLC3 SQOR SRY SSBP2 ST8SIA2 ST8SIA4 ST8SIA6 STAC STIM2 STK17A STRIP2 STRIT1 SUCLG1 SULT1A4 SVIP SYNCRIP SYNE1 SYT14 SYT6 SYTL4 TACR1 TACR3 TAFA1 TAFA2 TAFA3 TAFA4 TAS2R41 TBC1D2 TBC1D32 TBC1D8 TBL1XR1 TBL1Y TBX5 TCAF1 TECRL TENM3 TENM4 TENT4A TENT5A TESPA1 TEX44 TFAP2C TFPI TGFA TGFBR3 TGIF2LX TGIF2LY THAP5 THBS2 THBS4 THOC2 THSD7B TLE1 TLE4 TLL1 TLN2 TLX1 TMC7 TMEFF2 TMEM114 TMEM131 TMEM135 TMEM183A TMEM200A TMEM47 TMEM61 TMEM87B TMPRSS15 TMTC1 TNFSF4 TNKS TOM1L1 TPBGL TPH2 TRAM1L1 TRAPPC8 TRH TRHDE TRIB2 TRIM67 TRIML1 TRIP11 TRPC4 TRPC7 TRPS1 TSLIG3A TSPAN12 TSPAN14 TSPAN32 TSPY1 TSPY2 TSPY4 TSPYL5 TTC14 TTLL7 TUBB2A TUBB2B TUNAR TUT7 TYRP1 TYW1 UBASH3B UBTD1 UFM1 ULK2 UMPS UNC13A UNC13B UNC5D UNC93B1 UPK1B UQCRC2 UQCRFS1 URB2 USH2A USP17L3 USP25 USP9Y UTRN UTY VASH2 VCP VCPKMT VCX3A VCX3B VCY1B VGLL3 VIM VLDLR VPS54 VRK1 VRK2 VWA3B VWC2 VWC2L WAPL WDR11 WDR37 WDR75 WNT8B WWOX XIAP XPNPEP1 YTHDC1 YTHDF3 ZBBX ZBED1 ZC3H11D ZC3H12A ZC3H12B ZC4H2 ZCCHC13 ZDHHC14 ZDHHC15 ZFAND4 ZFAT ZHX2 ZIC1 ZIC3 ZMYM1 ZMYM3 ZNF195 ZNF208 ZNF354C ZNF385D ZNF43 ZNF486 ZNF561 ZNF562 ZNF57 ZNF578 ZNF600 ZNF605 ZNF608 ZNF611 ZNF629 ZNF670 ZNF682 ZNF701 ZNF705B ZNF705G ZNF728 ZNF730 ZNF737 ZNF787 ZNF804A ZNF808 ZNF827 ZNF83 ZNF846 ZNF90 ZP4 ZSWIM5 ZWINT ZXDB

Column: 438_2022_1954_MOESM8_ESM.xlsx-ltr7-Gene_1
Caption: Supplementary Table S4 (XLSX 289 KB)
Genes (297): AADAT ABHD12B ACAA1 ACO1 ACTA1 ACTRT1 ADAMTS15 ADAMTS2 ADGRA3 ADGRL2 AGA AGTPBP1 AKAP7 ALG1L2 AMOT ANXA1 API5 APOBEC3F APOBEC3G APP ATF7IP2 ATOH1 ATP5PF ATXN7L3B AUTS2 AVL9 BASP1 BBX BCAT1 BCKDHB BCL11B BHLHE22 BICD1 BTBD3 BTLA C1GALT1 CAAP1 CBR4 CCDC71L CCDC90B CCSAP CD200 CD72 CD81 CDH18 CDH2 CDH9 CENPC CHAC2 CHST2 CHST9 CLEC6A CNOT6 CNOT6L CNTN4 COBL COL28A1 COXFA4 CPSF6 CRIM1 CRYBA4 CSMD3 CTH CTNND2 CTSO CUL1 CXADR CYBRD1 DCAF12L1 DDX18 DHX15 DIAPH2 DKK2 DMD DNAH14 DNAJB5 DPH6 DPP10 DUSP10 DUSP19 EFEMP1 EFNA5 EFR3A EIF3H EPHA5 ETV6 F3 FAAH2 FAM174B FAM20A FANCL FAR2 FBN2 FBXO33 FGF10 FGF12 FLRT2 FLVCR1 FRG2C FSTL5 FTHL17 GAL GALC GAS1 GBE1 GFPT2 GHITM GLIS3 GLUD2 GOLGA4 GOT2 GPR68 GRB14 GRIA3 GRID2 GRM4 GRM7 GRPR GULP1 GYPC H3-5 HDAC2 HECTD2 HGSNAT HHIPL2 HS3ST1 HTR7 ID4 IFITM3 IGSF11 IL1RAPL1 IL34 IMMP2L INPP5D IPO5 ITGA6 KBTBD2 KCND2 KCNK1 KCNK12 KCNT2 KHDRBS3 KIF20B KIF26B KLF8 KLHL4 LBX1 LMNB1 LRFN5 LRP8 LRRFIP2 LRRN3 LRRTM4 LSAMP LUZP2 MAN1A1 MAP1LC3C MAP2 MDGA2 MEI4 METTL8 MEX3C MLN MMAA MME MN1 MSH6 MTMR8 MXRA5 MYO3A NAP1L3 NCKAP1 NKX6-1 NLGN4X NNT NONO NR2F2 NUF2 NUP35 OMA1 PABPC5 PALLD PCDH11X PCDH11Y PCDH19 PCDH20 PCDH7 PCDH9 PCGF5 PDE10A PDGFC PDHB PELI1 PHAX PHF3 PKD2 PLA2G4A PLOD2 PPARGC1A PPP1R3B PPP2R2D PPP2R3B PPP6R3 PRCP PRKX PROK2 PRTG PTGFRN PTPRD PTPRT PYDC2 PYGL RAB38 RABEP1 RALYL RBFOX1 RGMB RGS17 RHOU RIOK2 RIPK2 RIT2 RNF125 RNF144B RORB RPL22L1 RPL39L RRAGB RTP1 RUNX1T1 SCG2 SCP2 SEL1L SEMA6A SHOX SIPA1L2 SLC16A1 SLC27A6 SLC38A1 SLCO4C1 SLIT2 SLITRK4 SLITRK5 SLITRK6 SMARCA2 SMARCAD1 SMYD3 SNCAIP SNX16 SNX19 SNX2 SPRY2 SPTLC3 ST8SIA4 SUCLG1 SYT6 TENT5A TFPI TMEFF2 TMEM131 TMEM135 TMEM183A TNKS TOM1L1 TRAM1L1 TRIB2 TRPS1 TSLIG3A TSPAN12 TTLL7 TYW1 UBASH3B UBTD1 UNC5D USP25 VLDLR VPS54 VWA3B XPNPEP1 ZBED1 ZC4H2 ZMYM3 ZNF354C ZNF486 ZNF578 ZNF600 ZNF608 ZNF611 ZNF701 ZNF730 ZNF737 ZNF804A ZNF808 ZNF827 ZNF83 ZNF90 ZWINT

Column: 438_2022_1954_MOESM8_ESM.xlsx-ltr7-550_genes_linked_with_at_least_3_LTR7_loci
Caption: Supplementary Table S4 (XLSX 289 KB)
Genes (546): AADAT ABCA13 ABCA8 ABCG2 ABHD12B ACAA1 ACO1 ACTA1 ACTRT1 ADAM29 ADAMTS15 ADAMTS2 ADARB2 ADCY2 ADCY8 ADGRA3 ADGRB3 ADGRE5 ADGRL1 ADGRL2 ADGRL3 ADGRL4 AGA AGTPBP1 AGTR2 AJAP1 AKAP7 ALG1L2 AMOT AMY1C ANAPC7 ANKRD2 ANKRD50 ANKRD7 ANO3 ANXA1 ANXA10 API5 APOBEC3F APOBEC3G APP ARAP2 ARG1 ARPP21 ASMT ATF7IP2 ATG16L1 ATOH1 ATP5PF ATXN7L3B AUTS2 AVL9 B4GALNT4 BASP1 BBX BCAT1 BCKDHB BCL11B BHLHE22 BICD1 BTBD3 BTLA C1GALT1 C21orf91 CA10 CAAP1 CACUL1 CADM2 CBR4 CCDC170 CCDC71L CCDC90B CCR2 CCR3 CCSAP CD180 CD2 CD200 CD72 CD81 CDH12 CDH18 CDH2 CDH8 CDH9 CDX4 CDY2B CENPC CHAC2 CHIC1 CHRM3 CHST2 CHST9 CLEC6A CNIH3 CNOT11 CNOT6 CNOT6L CNTN3 CNTN4 CNTN6 CNTNAP2 CNTNAP5 COBL COL28A1 COXFA4 CPQ CPSF6 CPXCR1 CRIM1 CRLF2 CRTAM CRYBA4 CSMD1 CSMD3 CST8 CST9L CT83 CTH CTNND2 CTSO CUL1 CXADR CXCL13 CYBRD1 DAB1 DCAF12L1 DCC DCDC2C DDX18 DDX3Y DGLUCY DHX15 DIAPH2 DIPK2A DISC1 DKK2 DLEC1 DMD DMRTB1 DNAH14 DNAH5 DNAJB5 DOCK4 DPH6 DPP10 DTWD2 DUSP10 DUSP19 EFCAB3 EFEMP1 EFNA5 EFR3A EIF3H EPHA3 EPHA5 EPM2A ESR1 ETV6 EYS F3 FAAH2 FAM124B FAM133A FAM135B FAM174B FAM20A FANCL FAR2 FAT4 FBN2 FBXO33 FGF10 FGF12 FIGN FKBP1C FLRT2 FLVCR1 FOLH1 FRG1 FRG2C FSCB FSTL5 FTHL17 FUT3 GAL GALC GALNT13 GALNTL6 GAREM1 GAS1 GBE1 GFPT2 GHITM GJE1 GLIS3 GLRX3 GLUD2 GOLGA4 GOLIM4 GOT2 GPC5 GPM6A GPR158 GPR68 GRAMD2B GRB14 GRIA3 GRID2 GRIN2A GRIN2B GRM4 GRM7 GRM8 GRPR GULP1 GYPC H3-5 HDAC2 HECTD2 HGSNAT HHIPL2 HPGDS HS3ST1 HS3ST5 HSFY2 HTR1B HTR2C HTR7 ICOS ID4 IFIT3 IFITM3 IGFL3 IGFL4 IGSF11 IL1RAPL1 IL34 IMMP2L INPP5D INTU IPO5 ISX ITGA6 IZUMO3 KBTBD2 KCND2 KCNE4 KCNJ3 KCNK1 KCNK12 KCNT2 KDM5D KHDRBS2 KHDRBS3 KIF20B KIF26B KIF2B KLF8 KLHL1 KLHL13 KLHL4 LARGE1 LBX1 LHX9 LMNB1 LMO3 LRFN5 LRP1B LRP8 LRRC3B LRRC4C LRRFIP2 LRRIQ3 LRRN3 LRRTM1 LRRTM4 LSAMP LUZP2 MAGEB2 MAGEC2 MAN1A1 MAP1LC3C MAP2 MARCHF8 MCPH1 MCTP2 MDGA2 MECOM MED13 MEI4 METTL8 MEX3C MIS18BP1 MLN MMAA MME MMP12 MMP13 MMRN1 MN1 MOBP MSH6 MTMR8 MTSS2 MUCL1 MXRA5 MYO3A NAA35 NAALADL2 NAF1 NANOGP8 NAP1L3 NCAM2 NCKAP1 NDST3 NEGR1 NKX6-1 NLGN4X NLGN4Y NMBR NNT NONO NPY2R NR2F2 NRG3 NRXN1 NUF2 NUP35 NXPH1 OLFM4 OMA1 OPRM1 OR4C13 OR5H14 OR5H2 OSBPL11 OTOL1 OXSM PABPC4L PABPC5 PALLD PARD3B PCDH10 PCDH11X PCDH11Y PCDH19 PCDH20 PCDH7 PCDH9 PCGF5 PDE10A PDGFC PDHB PELI1 PHAX PHF3 PIK3C3 PKD2 PLA2G2A PLA2G4A PLAAT5 PLD5 PLOD2 PM20D1 PODN POM121L12 POT1 PPARGC1A PPP1R3B PPP2R2D PPP2R3B PPP6R3 PRCP PRDM9 PRKX PROK2 PRR20C PRTG PTGFRN PTH2R PTPRD PTPRT PYDC2 PYGL PYGO1 QKI RAB28 RAB38 RABEP1 RAG2 RALYL RASAL2 RBFOX1 RBM19 RBM46 RBMY1B REG3G RERGL RFC3 RFX3 RGMB RGS17 RHOU RIOK2 RIPK2 RIT2 RNF125 RNF144B ROBO1 RORB RPA4 RPL10L RPL22L1 RPL39L RPS4Y2 RRAGB RTP1 RUNX1T1 RYBP S100G SCG2 SCIMP SCLT1 SCP2 SEL1L SEMA6A SERPINE2 SERPINI2 SGO1 SHOX SIPA1L2 SIT1 SLC16A1 SLC16A7 SLC22A9 SLC26A7 SLC26A9 SLC27A6 SLC38A1 SLC44A3 SLC7A14 SLC9A9 SLCO4C1 SLIT2 SLITRK1 SLITRK4 SLITRK5 SLITRK6 SMARCA2 SMARCAD1 SMYD3 SNCAIP SNTG1 SNX16 SNX19 SNX2 SORCS1 SOX11 SPOCK1 SPOCK3 SPRY2 SPTLC3 SRY ST8SIA4 SUCLG1 SVIP SYNE1 SYT6 TAFA2 TAFA3 TBC1D32 TBL1XR1 TBX5 TECRL TENM4 TENT4A TENT5A TFPI TGIF2LX TGIF2LY THAP5 TLL1 TLX1 TMEFF2 TMEM131 TMEM135 TMEM183A TMEM47 TNKS TOM1L1 TPH2 TRAM1L1 TRAPPC8 TRHDE TRIB2 TRIML1 TRPC7 TRPS1 TSLIG3A TSPAN12 TSPAN32 TTLL7 TYRP1 TYW1 UBASH3B UBTD1 UNC5D USP25 USP9Y UTRN UTY VCP VCX3A VLDLR VPS54 VRK2 VWA3B XPNPEP1 YTHDF3 ZBBX ZBED1 ZC4H2 ZCCHC13 ZFAT ZMYM3 ZNF208 ZNF354C ZNF385D ZNF43 ZNF486 ZNF578 ZNF600 ZNF608 ZNF611 ZNF701 ZNF728 ZNF730 ZNF737 ZNF804A ZNF808 ZNF827 ZNF83 ZNF90 ZWINT ZXDB

Column: 438_2022_1954_MOESM8_ESM.xlsx-ltr7-Gene_2
Caption: Supplementary Table S4 (XLSX 289 KB)
Genes (130): ACTRT1 ADAMTS2 ADGRL2 AGTPBP1 AMOT API5 APP ATF7IP2 ATXN7L3B AUTS2 AVL9 BBX BCKDHB BTLA C1GALT1 CAAP1 CCDC90B CD200 CDH18 CDH2 CENPC CHST2 COBL COXFA4 CRIM1 CSMD3 CTNND2 CXADR DDX18 DIAPH2 DMD DPH6 DPP10 DUSP19 EFEMP1 EFR3A EPHA5 F3 FAR2 FGF10 FGF12 FLRT2 FSTL5 GAL GALC GAS1 GBE1 GHITM GOT2 GRB14 GRID2 GRM7 GRPR GULP1 GYPC HECTD2 HS3ST1 HTR7 IGSF11 IL1RAPL1 INPP5D KBTBD2 KCND2 KCNK12 KCNT2 KHDRBS3 KIF20B KLHL4 LBX1 LMNB1 LRFN5 LRP8 LRRN3 LRRTM4 LUZP2 MSH6 MXRA5 NCKAP1 NLGN4X NNT PABPC5 PCDH11Y PCDH19 PCDH20 PCDH7 PCDH9 PCGF5 PHAX PLA2G4A PPARGC1A PPP2R3B PPP6R3 PRCP PRKX PTGFRN PTPRD PYDC2 PYGL RHOU RIT2 RPL22L1 RUNX1T1 SEMA6A SHOX SLIT2 SLITRK4 SLITRK5 SLITRK6 SMARCA2 SMARCAD1 SNX19 SPRY2 TENT5A TFPI TMEFF2 TMEM131 TOM1L1 TRPS1 TSLIG3A UBASH3B USP25 VLDLR VWA3B ZC4H2 ZNF354C ZNF486 ZNF608 ZNF804A ZNF83 ZNF90
